Gene lists read by software from the paper's tables and supplementary files (Rummagene). Names were converted to human gene symbols, whatever the organism studied; row order is not kept.

Genes (414): NFKB1, COPA, PLCB3, SLIT2, ACTN1, IL18, TMLHE, ADO, LMNA, TFRC, PEX19, TRAF3IP2, CPSF3, AP1S2, DCTN2, BTG3, LAMB2, FGFR3, HSPA9, PLOD2, OTC, POP7, HDAC4, CUL5, CCL28, PSTK, TXNRD1, ACSS3, HSPB1, HLA-DPA1, LGR4, BMS1, SFRP1, RELB, HKDC1, ABHD6, CCNB1, RRAS2, PWP2, CNBP, P4HA2, ITPR3, CHMP6, BMP7, CBR1, SDSL, LIMK2, DMC1, TAF4B, PDK1, BMP2, HK2, TAP1, C5AR1, P2RX1, BUB1B, FDPS, NOL6, ACMSD, SYNC, DAB2, FLOT2, ORC1, GSTK1, ENAH, SORT1, P2RX4, ALDH5A1, G6PD, DAPK3, ANAPC11, FMO5, C1S, AMT, CSF3R, STMN1, XDH, GSTM3, PECAM1, AP2B1, DAO, CCL21, PSMD4, SCP2, GALNS, CDK7, ASPG, NCKAP1, GNAI3, TLR7, SENP1, EIF3F, ABCC3, NPB, RBM28, E2F4, TNNT2, ASNS, HAO2, ENPP1, GSTZ1, RPA1, AQP1, PSMD6, TRAF3, GSTP1, TXNRD3, DERL2, NTRK2, SKP1, CBS, PSMD3, ADH1A, IL6R, PHYH, TREH, SOCS2, AGXT2, PTPRH, LRAT, IMP3, NFKB2, CDC7, AMACR, FYN, TACC3, COMT, HEXB, GSX1, CALR, RNF41, MYH11, NCEH1, PRDX6, SERPINE1, CRK, ELOC, CASP3, CYCS, ATP6V1F, PPP2R1A, LGMN, LMAN1, ARNT2, AFMID, KIF5B, PPT1, RDH8, KMO, AQP4, BAG2, TPH1, ULK2, IL10, CASP9, FPGT, KIF5A, CUBN, PTEN, WEE2, TGM2, ECI2, UXS1, ALDOA, ABCG5, DDC, FABP9, ASAP1, ID2, GPX2, RAD1, VAV1, COX11, WDR36, IMPA1, PSMD8, UPP1, PLB1, RHOQ, DGAT1, ITPKA, HADHB, AADAT, SPAG1, LPAR1, UTP18, POLR2J, CHP2, EEF1G, TERT, S1PR1, APH1B, HPRT1, PIN1, CCL19, PDE7A, NKD1, IVD, NFKBIE, AP1S3, IMPA2, CCR9, HEXA, HYOU1, NR1H4, NHP2, FAAH, RHOG, GNAZ, CSNK2B, PLD2, P4HA1, LSG1, VAC14, DLD, APOA1, MPHOSPH10, CCNA2, POLR1F, ATOX1, RPP38, STK4, NIT2, LPIN2, APOA4, DHRS3, RIGI, TOMM40, FLNC, EIF3C, SDC2, DCN, BCO1, EHD4, HIBCH, STX12, TFG, CASP8, EDEM1, GGT5, AP3D1, ACACA, STX1A, CCL25, MBL2, C1QB, EDN1, DOCK1, DAB1, IGF2R, UPB1, NOP56, GPSM1, BLVRB, GSTO1, PTPRF, POLR2G, CD68, PPARG, ATR, ABI2, EIF3I, RASA1, LAMA3, KYNU, CEBPA, SLC31A1, MAPK8IP1, CTSA, POLR2D, ASAH1, GNMT, NPC1, GNA13, SIL1, GNS, EPHB1, GPX1, PSME2, ALDOC, HDAC2, WASL, ROCK2, CTBP2, JUND, POLR2A, PIK3R2, WNT11, NCOA4, CD81, MGA, CYLD, RHOC, HSPA1A, NCF4, CNOT6, GPAT4, CDC6, POLR3K, POLR2I, RAB5A, CD2, UQCRC2, ATF4, VIPR2, P2RY8, UCHL1, RCOR1, FGF1, UBA1, TRPC1, MMP2, VCAM1, PLCD4, FABP2, GRM8, AGFG1, SAT2, CKS1B, VDAC2, GCDH, HEMK1, GNA14, CAV2, CCL20, MYH9, ETS2, RHOB, LAMB1, VEGFD, JUN, MDM2, FCSK, PARN, TYK2, BCAP31, PSMD2, WDR3, VTA1, ACAP1, SND1, ESPL1, H2AZ2, DGKB, CSTF2, CAB39, SAT1, MEF2C, BRAF, LAMP1, BLNK, NCKAP1L, GCSH, PHGDH, CDC20, PCCB, GSTA4, GPX4, MGST2, NUP58, SCTR, DAG1, AOC2, RDH5, HK1, NCK1, GAA, GNPAT, NXT2, PDE1A, CCR6, ARRB1, BRCA2, CDC42, SDR16C5, FABP1, AOC3, TPM1, BTG2, PAOX, PPP5C, SEC13, FLNA, CD36, ALDH2, JAM3, CNTFR, GNL3, EPHA2, HSPA5, ACOX1, PDGFA, VEGFC, SRC, ECSIT, PDYN, MT-ATP6, PTK2, DCTD, CNDP2, PAK1, EIF3B, GTPBP4, NEFM, MYL9, SKP2, BAD, FOLR1, SNRPD1, UFD1, ACE, PLOD3, LRP6, TPM3
Column: pone.0083213.s005.xls-Probes-gene_symbol
Caption: the gene set enrichment analysis can be found in the supplementary data (Dataset S2, **S3**)  Gene set enrichment analysis results II, showing genes and their differential expression per KEGG pathway. probe ID (Col. A) = probe ID; kegg_orthology (Col. B) = KEGG orthology annotation for the gene; KEGG_pathway (Col. C) = KEGG Orthology (KO) pathway ID; gene_name (Col. D) = Gene name; gene_symbol (Col. E) = Gene symbol; CV-FM – SBM-FM (Col. F–J) = logFCs of the gene (of the respective dietary group) relative to the FM group; AveExp, F, P.Value, adj.P.Val (Col. K–N) = Average log signal; F-value, P-value, adjusted P-value(XLS)  Click here for additional data file

Genes (1500): ANXA4, ZFPM1, ITPR3, MACF1, IMPA1, POMGNT2, AQP4, SURF6, S1PR1, CFDP1, LMOD1, CRCP, TYK2, MEP1A, ING1, VPS41, AMACR, MICU2, GSTP1, RBMS3, NEURL1, IGF2, EMP3, PIR, STX1B, LIPH, KDM5A, WDR12, ACSF2, DPP3, IDH3A, FHL1, RRN3, FPGT, PIGK, KCTD5, TPR, CEP68, CNBP, MEGF9, ARNT2, ALG5, TMOD3, MBL2, SIL1, ELOC, SF3A3, OS9, PNISR, CHAC1, CLIC5, LPIN2, HINT3, ABCF3, DCTN2, EDN1, SEC13, TAMM41, ATP7B, APOB, AIMP1, BCAP31, GSTO1, ALDH7A1, TRAF5, FYN, NAGK, DENND2B, MLXIP, SAT1, GP2, NFKB1, TOE1, GEM, HLTF, SEPHS2, CNOT6, TNNI1, HLA-DPA1, NACA, SUSD2, PCLAF, EEF1B2, POMT2, HEXA, RRBP1, RTCA, DDX56, INTS12, EIF3B, E2F4, ANK3, C4BPA, TNNT2, NPNT, FREM1, CCN1, ARL4A, BOP1, CEP55, PFDN4, CENPL, VRK1, ABCG5, ABCF1, CREG2, PFDN2, POP7, NIP7, ANXA9, TPK1, FADS2, LMNA, HCFC1, RDH12, NCOA5, GNA13, IER2, RRP1, SPTBN1, MED9, FSTL1, TPM4, IGF1R, HEMK1, TKT, NR1H4, NAAA, SGK3, PREP, EFEMP2, HAND2, CUL9, TERT, CIDEC, VEGFC, CENPK, FBN2, MVP, SYTL2, LAMB1, PLOD3, CDC42, CSAD, DAG1, ANXA1, TPP2, MRTO4, PPIH, DCN, MYO1F, UBP1, SHPK, SUOX, EEF1D, GALE, ADGRE2, SORT1, ABCF2, NPL, RAB10, RAB35, LDHD, HSPA1A, RPAP1, ACOX1, VAV1, ETFB, NFIC, ANXA5, DHX57, PDYN, NCEH1, RIOK3, C1QL2, SRPK1, PTPRH, GSTA4, FBLN1, MAP1A, RIT1, ABHD6, ASAH2, XPNPEP1, NPC1, ZG16, PDE9A, NSL1, PDCD6, WSB1, RHOA, CENPH, CCND1, CHIA, FABP9, UFD1, PFDN5, IFI30, ASCC2, CAPG, FANCB, WASL, GPAT3, CD36, AADAT, CENPN, ERAP1, STIP1, ACSS3, MUC5B, GTPBP4, HABP4, KIF5B, CDC6, FLI1, HEXB, PSMD8, TRA2A, AICDA, CASD1, ACACA, NTNG1, CRYBG2, SNIP1, PIK3R2, TRAF3, BRCA2, ANAPC11, RTL1, ADARB1, PECAM1, ORC1, FLOT2, GCN1, SOAT2, ESR1, NR5A2, GRB7, PLCD4, MTA1, COG4, ASAP1, LOXL3, RPP38, P2RY2, GLB1L, NOP58, GINS3, IFRD1, SRP14, ECPAS, ETFA, QPCT, DPH5, ANXA2, IMP3, AIFM2, FOLR1, XIRP1, CRYM, MAF, SPDEF, PKP1, ENAH, TMED1, NPR3, LZTS2, RAB34, FOXA2, IGLL5, POSTN, APLP2, HAGH, PRG4, LCP1, SOX4, MT-ATP6, PTPRN, CSTF2, NOL8, BAD, SNRPD1, CAB39, ID1, GNB1, CKS1B, CR2, CIDEA, RBM5, P2RY8, NSA2, CHD2, PPID, EIF3C, FOXM1, BANK1, EMP2, BCO1, PLCL2, AQP1, TEKT4, HOMEZ, NXT2, EBNA1BP2, TACC1, ACLY, SYN2, HMMR, MAPK8IP1, FKBP7, BTG2, CUBN, OXA1L, LHFPL6, ERP44, CDC20, POLR2D, CHMP6, ATG4C, STMN1, VSX2, LAMP1, GAA, XDH, SNX14, ASAH1, ATP7A, HEBP2, ATRX, RBCK1, TPRKB, CD3D, PCCB, SSPN, TPH1, UBTD2, CASP3, FOXA1, SCRN2, LECT2, RAB2A, DDA1, FKBP3, NOC2L, SAT2, XYLB, CSRP1, SETD6, DAB2, POLR3K, CASQ2, HKDC1, TRMT1, DDX49, NAMPT, URM1, MAGT1, SRP72, KRI1, LAMA4, C1QB, MFAP2, PRDX6, VPS11, CSE1L, FADS6, CNNM3, IP6K2, SNX16, CEBPZ, TAP1, APLP1, GCSH, RDH8, PTPRE, AEBP1, ESPL1, UPP1, AP3D1, PLK2, GPX2, CSF3R, CBLN1, HMGB3, TMED7, RGS1, ATG4B, ACAD9, NHP2, MMP2, DHRS3, NELL2, PPP6R2, EED, GNAI3, ABCB8, ACMSD, POLR2I, STK4, CLK4, PTPRF, CNN1, NARF, ULK2, SPON2, ETS2, YPEL5, GLIPR2, SLC14A1, PODXL, RAB5A, CRY1, MTX3, VIPR2, ABCG2, SRSF2, CD68, COX11, ANAPC15, MYL9, RAE1, PI15, ENOX1, GGT5, TBCC, MAP1S, ACHE, GREM1, RBM28, HEXD, FGL2, WSCD2, ATP5MK, SHOX, CSPG5, RRAS2, MEF2A, BLMH, GPR3, PDE1A, EFHD2, ARCN1, SYPL1, PARVA, NPTX1, WDR44, GGH, PIN1, AS3MT, CTBP2, ETV4, BUB1, GNPAT, SARNP, C1QL4, H1-10, MEF2C, GLOD4, RUFY3, PSMD4, AP1S2, GPSM1, IGBP1, SYT4, GFI1, SCTR, ZHX2, FBXO6, MYG1, XKR7, AGFG1, CBS, TMX1, ASAP2, TPT1, RDM1, PARP3, PDE7A, FGF1, KIF15, FAIM2, CASP9, UPB1, TNFAIP6, RCAN2, BZW2, TIMM9, TNNI2, ZBED4, KLHL3, RDH5, ADGRE1, IER5, BMP7, PIGY, HLF, SLC44A2, EIPR1, ZUP1, NTRK2, TPD52L2, LXN, BAMBI, TCF20, RGCC, EXO1, ALPK1, DACH2, SLC25A15, CCL20, ADHFE1, MRC2, SLC31A2, TIMM44, RASAL2, MED24, RNF41, BLNK, ABHD4, MSL1, IGFBP6, LEPR, DCAF6, SDC2, CLSTN1, VTCN1, COMT, BABAM2, ASB13, LTBP1, NGEF, SNX24, SELENOH, TRAF3IP2, ADH1A, CH25H, GHITM, RSF1, VBP1, LAMP3, ABCG1, CREG1, ZP4, NTRK3, OLA1, PDK2, ACOT4, PYURF, KIF1A, NSUN2, MYO9B, NFKBIE, RTN3, MYO7A, PPARG, RCN1, LRAT, MED22, AOC3, RAB44, ABCE1, HYOU1, NFKBIA, SKP1, PLTP, NSDHL, HTRA3, RAB25, G3BP1, FBLN7, CASR, IVD, SFXN1, CASP1, PXYLP1, ATF4, PPRC1, DLG3, ADA, OXSM, KMT2C, NCS1, AGXT2, KCNE4, ADCK5, RHOC, NLRC5, RRP1B, GPR52, OGFR, CLIC4, TRMT61A, ANO5, MOCOS, FN1, ACAP3, WBP2, ETHE1, EXTL2, TMPRSS15, GJB1, ACSF3, FAT1, BAZ2B, CCNB1, NRG1, DHRS1, MSH2, HAO2, GSTT1, EPHA2, MED10, KMO, OVCA2, POLR2J, TTC1, HADHB, CRIP1, GNA14, OSBP2, TJP3, KIF4A, AFF4, TTYH3, NOXA1, VMP1, SETD3, PQBP1, HDAC4, SMOC2, DGKB, ADRM1, ATXN10, CPVL, TRIM5, P4HA2, ELP5, CDC7, ACE, YDJC, TRABD, GBA2, QSOX1, OPTN, NCKAP1, CARTPT, MAK16, TRPC1, JAM3, DGAT2, HSPA5, SSBP1, VPS39, BCO2, ELOF1, REST, UEVLD, SELENON, SERPINE1, SULT1C4, NQO1, MANF, P3H4, SCPEP1, AACS, FOXD2, ERCC2, PLD3, NOP56, BARD1, KLF2, FCGR1A, HSF2, LY75, NPM1, DHX16, TOM1, PRC1, RRP12, ARF1, XRN1, ATR, RMND1, PAOX, CTSA, DCXR, ERMAP, PTGIS, NFIL3, EPS8, CCPG1, TADA1, ECT2, ST3GAL3, ANXA11, ALDH2, SLC30A4, STAT1, CCR9, GLIS3, FIS1, IGF2R, STAP1, GBF1, MAZ, DCTD, AP2B1, NOP2, PON2, KIF7, CHD1, DRG2, FOXQ1, TSN, JUNB, COMP, MED28, HSDL1, PIGX, GRWD1, AOC2, SF3A2, CNPY2, OCLN, GPM6B, TPM3, PICK1, PLCB3, GSTZ1, PLEK2, TFCP2, PEX19, CINP, FGF13, UXS1, GSX1, PROC, SPART, PARN, PHGDH, RIGI, CCR3, TAF4B, CRIPT, HACL2, STX1A, FYB1, TRAF4, GNPNAT1, PRDX4, DMRT1, PAK1, NCK1, KIF2C, SESN3, RHBG, UBR4, CHIC1, TPRG1L, GNS, SCP2, FICD, CNDP2, SLIT2, QTMAN, MYL6, APOA1, CDK7, DHX9, ECI2, PSMD3, NUCB2, PSMD6, ATOH8, NAA60, SDSL, SDF2, AJUBA, ZBED1, CCNI, G6PD, GAS1, SFRP1, PRMT1, FUBP3, RSL24D1, MYOF, SHE, SYBU, RPIA, SYTL4, NUP58, ADGRG3, NPTXR, MUC1, AMPD3, MYCBP, CERS2, ROBO4, POLR2L, HYAL2, SNX13, FGFR3, RCOR3, AQP8, MEIS1, SKP2, GRB10, SRPRB, CETN3, PANK1, GNL3, PHF12, LAS1L, CD59, APOA4, PDZD8, TAF13, JUND, LRP6, FABP1, TCF15, ADCK2, PEPD, BMAL1, TXNRD3, TIMP3, KIF5A, PLD2, BMP2, LAMB2, CD83, KNTC1, MAP6, RND3, PLEC, COQ9, DGAT1, RASA1, RHOB, JAK1, SASH1, THOP1, ECE2, GFM1, ERVW-1, IFI44, CHKA, GULP1, PPP2R1A, PPP5C, XYLT2, PDXK, OTUB1, AAMP, CYB5A, DDC, SMUG1, TFRC, PSMD5, NAT8, TOMM7, ERAP2, LAMA3, PATZ1, GPX4, BIN3, GNAZ, CD81, EHMT1, FDPS, PHF6, PPP4R1, DDX5, UAP1, SOCS2, YKT6, ADAP2, TIMP2, EEF2, TBXAS1, GCHFR, NIT1, LGI1, TNS2, ASNS, TANGO6, KPNA2, ROCK2, MGST2, KLKB1, HBP1, IST1, SLC49A3, UBE2A, ACBD4, UNG, DSCC1, ITK, GPAT4, SNX1, PGAM1, SLC66A3, MPEG1, FABP2, CPSF3, PARL, PNO1, COG6, FMO5, CCL4, NCF4, YPEL3, GSTM3, PTBP1, DDX51, EIF3F, GCDH, ELF4, PRDM2, SFXN2, NEK7, FLII, TPCN1, YRDC, DLD, GLRX3, DRG1, CRK, CCT6A, GOLT1B, SENP1, COPA, TMUB1, SPCS2, NUTF2, DHX30, TTC19, CCNA2, RTP2, MDM2, SNX9, RHOG, SLC30A6, RIPK3, MYH9, MYCT1, RRAD, HIBCH, HRG, APH1B, RAB19, CCR6, RCAN3, POLR2A, BTAF1, VAMP3, GKAP1, NFKB2, TRAP1, DPF3, DNPEP, DOCK1, RPS19BP1, BMS1, GANAB, OTC, SRC, FMNL1, KLF11, IFT20, ABR, SLC8B1, ERG, LCAT, COX15, IL3RA, SLMAP, TMED8, SCN1B, SDHAF3, EIF3I, PCSK5, TOMM22, EEPD1, ASPG, AP1G2, SPAG1, CHD4, C1S, MEP1B, MPDZ, MYO1B, UBL3, DHX38, RAI14, BMP1, RTKN2, P2RX1, CYCS, APBB3, BLVRB, WFDC2, PPT1, PASK, ABCC3, CNN3, TBCA, NPR1, ENPP1, MMP13, BTG3, HPRT1, MRC1, PARP4, NCOA4, BDH2, GATA6, TP53BP2, GATA3, DPH2, SND1, UCP2, EME1, ARRB1, ITM2B, RADIL, H2AZ2, WRN, CEBPG, BTF3, ICAM1, PLOD2, MSRA, CLIC2, HGD, TGM1, PTPRB, IL10, SGK2, DHCR7, MTAP, PTPRS, PGM1, PAMR1, TEAD4, MAL2, RECQL4, TREH, FAM3A, VAMP5, PTPRU, PTTG1, KDM3B, SNRPA, IRF8, PADI2, LIMK2, IRF2, SAMD9, SKI, PWP2, ALG9, HPS3, HSPA9, MGA, NPR2, VDAC2, G3BP2, PTF1A, CNTFR, UBA1, C5AR1, SMYD1, DMC1, FCSK, ADAP1, TAP2, PSMD2, LGR4, PMF1, ALDOA, CDO1, CCL25, PTGR1, C1QC, PA2G4, CCL28, ATOX1, H1-0, UCKL1, MYADM, KYNU, LSG1, RAP2C, CCL19, PDCD11, MCTP1, C1QBP, ANO10, STX2, IDI1, TAF7, LIPE, RAD1, ARL4C, HLX, EFHB, FEV, ITPKA, PLA1A, U2SURP, GNE, DHDDS, PIGR, ATF5, PEF1, IPO4, UQCRC2, UBFD1, RIN2, PRRC1, HSPB7, CXCR3, PSTK, DEDD, FAT4, ITSN1, BECN1, NPB, IL6R, GUCY2C, WDR45, NOLC1, RHOU, SMPX, P2RX4, PISD, ALDH5A1, COG8, HPSE, SPEF1, NECTIN1, MED30, GRM8, CALB2, PHYH, PGAP2, RCOR1, DDX55, CBR1, DDX21, SLC31A1, IL18, DDX18, PRR21, TBCE, EIF5B, CLCC1, FLNA, ESYT1, WDR3, KAT8, MYH11, GADL1, HK2, GSTK1, RER1, MMP16, TMED9, IRF1, PRPS1, PKM, ECSIT, MSTO1, TOR4A, EGFL7, CHP2, GMEB2, ADO, LUM, NOCT, MYO5A, GINS4, RAB20, IHH, CAV2, DAO, CPT1C, GMCL1, MAG, CEBPA, CD53, EHD4, RIDA, SMOX, MPHOSPH10, SYNC, MGP, EEFSEC, ZNRF1, RRP15, ECE1, DPP7, LIMS1, NKD1, TAPBP, UCHL1, DPM3, BNC2, MEOX2, IFT80, PSME1, KHSRP, CDKN3, DSC2, CCL21, BRAF, KIF1B, NBL1, ACP7, CNTN4, HIF1A, NACAD, CCN4, PIN4, MIEN1, AMT, ASB6, TOMM6, NOP14, FTCDNL1, PAM16, MYO1C, LYRM1, PRSS16, ZMYM1, IL11, ITFG2, UBE2T, ALG14, RBPMS, POLDIP3, NIT2, LGMN, SFTPD, SNX8, BUB1B, SCGN, ACOT7, EPHB1, PTK2, IMPA2, RCC1, NPAS4, FOXO4, KRT8, NAA10, LYAR, CUZD1, RPA1, ADNP2, AIMP2, CYTIP, LPAR1, CRTAP, UBA5, NEK1, ECM2, IPO7, CSNK2B, RIMS2, TACC3, GPA33, DOCK7, FAAH, TLR7, SPRY4, TRPM2, RELB, PLPBP, OSTM1, ANXA3, FHOD3, NGDN, PUS10, SNX7, BIN2, TRPM5, COPE, DAPK3, BAG2, MSRB2, NDST1, GALT, CD2, GPNMB, HBEGF, PSME2, SUSD3, BAAT, NOL6, PDGFA, CEBPB, ANLN, ATP6AP2, PIGU, MORN3, MLLT6, P4HA1, GNMT, TGM2, EHD2, SYTL3, LMAN1, SUPV3L1, PLB1, PPIP5K2, TSTD1, STRBP, SKAP2, GRSF1, MMP17, NLRC3, POLR2G, TXNL1, PRPF3, HK1, ADGRL4, PSME3, JMJD7, STAB1, ACAP1, DTX3L, GPX1, CR1L, KALRN, TMLHE, FXYD6, NPDC1, NBR1, TOMM40, KTI12, HPDL, PURA, ZPLD1, UHRF2, ABI2, STK35, TFG, TCEA3, U2AF1, RAD54L2, UTP3, TXNRD1, ID2, TAF1B, NAT16, CDSN, STAR, CASP8, SVEP1, WEE2, EEF1G, IFRD2, LNX2, PRDX1, FSCN1, AFMID, VTA1, SESN1, PNPO, LDB3, RAB15, RPF2, LSR, CYLD, TFB1M, PCBP2, PLIN3, MICU3, PDCD4, ACTN1, SIDT2, TOP2A, ELF2, NPTN, WNT11, STX12, PTER, VPS8, NUPR1, POLR1F, TPPP3, SDR16C5, CKLF, VLDLR, PLIN2, FGGY, HDAC2, MTX1, GALNS, JUN, RASIP1, SPTAN1, TAF11, SGTA, KAT7, CETP, EGFL8, UBAP2, CALR, LIMD1, VEGFD, RHOQ, DERL2, DTX3, HSPB1, ZHX1, IGSF8, CENPS, NEFM, TCF21, MMP25, NRBF2, SNRPD2, OTOP2, TSLIG1, PRELP, PTEN, WDR77, SUSD4, MBD2, RAMP1, ADAM12, CXCL9, OAZ2, ANXA6, MPP2, WDR36, KDM6B, CAVIN2, ALDOC, TPBG, OLFM4, PAXBP1, SETX, SULT6B1, ATG4A, CHTF8, ATP6V1F, NCKAP1L, BSDC1, DAB1, ATP6V0A1, SALL3, GGPS1, SLC66A1, RNF8, PURB, STBD1, VAMP8, NRP2, TINF2, ITM2A, VCAM1, MALT1, KLF6, PLCG2, VPS72, VAC14, PDK1, ARL6IP5, STK38, CCN6, AP1S3, PIGA, EDEM1, ZFP2, UTP18, FLNC, UBXN4, WDR46, IL1R2, ARPC4, ACE2, LASP1, FXYD1, PLP2, RGS14, SERPINF1, TBL1X, COQ8A, TPM1, AGR3, FCGBP, CRIP2, PTK6, CUL5, TXNIP
Column: pone.0083213.s003.xls-DeResultsMicroarray_csv-gene_symbol
Caption: it reduced the scale. A list of all DE probes can be found in **Dataset S1**  Differentially expressed probes, identified by comparing expression levels of the study groups (SBM: soybean meal; CV: Chlorella vulgaris; CU: Candida utilis; KM: Kluyveromyces marxianus; SC: Saccharomyces cerevisiae) against those of the negative control group (FM: fish meal). ID (Col. A) = probe ID; CV.FM – SBM.FM (Col. B–F) = logFCs of the respective dietary group relative to the FM group; AveExp, F, P.Value, adj.P.Val (Col. G–J) = Average log signal; F-value, P-value, adjusted P-value; CV-FM – SBM-FM (Col. B-F) = boolean indicator (1 = probe DE for the respective contrast, 0 = not DE).(XLS)  Click here for additional data file

Paper: PMC3873917
